Paper: PMC6719702
Source: Rummagene, which extracts columns of genes from supplementary tables. Genes are given as human symbols even where the study used another organism, and not in the table's order.

Column: v1.xml-Table_3-Gene
Genes (10): B3GALT6, FOXD3, KCNK9, KIF13A, KISS1R, NCBP2, OR2AE1, PLEKHA8, RLN2, TCN1

Column: v1.xml-Table_4-Gene
Genes (10): EPGN, IPO8, LRRC46, MMP7, TLL2, TRIM55, TUBA1C, UBAP1, USP38, ZNF284
